Source: Rummagene, which extracts columns of genes from supplementary tables. Genes are given as human symbols even where the study used another organism, and not in the table's order.

Genes (10): C4A, PLAC8, C5, C7, C2, C3, C12orf57, C9, SUPT20H, C6
Column: ol5c05132_si_001.pdf-4-O1; ol5c05132_si_001.pdf-5-O1

Genes (5): C2, C3, C6, C4A, C5
Column: ol5c05132_si_001.pdf-6-C1

Genes (6): C3, C4A, C12orf57, C6, C9, C2
Column: ol5c05132_si_001.pdf-6-C8

Genes (5): C7, C6, C3, C2, C4A
Column: ol5c05132_si_001.pdf-8-C

Genes (6): C2, C12orf57, C5, C4A, C7, C3
Column: ol5c05132_si_001.pdf-8-D

Genes (6): C2, C4A, C5, C3, C7, C6
Column: ol5c05132_si_001.pdf-10-O9

Genes (6): C7, C2, C5, C9, C12orf57, C6
Column: ol5c05132_si_001.pdf-18-C2

Genes (7): C4A, C9, C5, C3, C7, C2, C6
Column: ol5c05132_si_001.pdf-18-O1; ol5c05132_si_001.pdf-18-C9

Genes (6): C6, C5, C4A, C9, C3, C7
Column: ol5c05132_si_001.pdf-19-C

Genes (6): C4A, C9, C12orf57, C5, C6, SUPT20H
Column: ol5c05132_si_001.pdf-19-D

Genes (6): C6, C5, C7, C9, C2, C4A
Column: ol5c05132_si_001.pdf-19-C_1

Genes (7): C4A, SUPT20H, C6, C7, C5, C3, C9
Column: ol5c05132_si_001.pdf-19-D_1

Genes (7): C6, C12orf57, C5, C2, C7, C3, C9
Column: ol5c05132_si_001.pdf-21-S1; ol5c05132_si_001.pdf-28-C2

Genes (12): C2, C12orf57, C6, C9, TBL1XR1, NUCLEOLIN, SUPT20H, C5, C3, PLAC8, BBS9, C7
Column: ol5c05132_si_001.pdf-24-S1

Genes (7): C7, C2, SUPT20H, C9, C5, C12orf57, C6
Column: ol5c05132_si_001.pdf-28-C10

Genes (8): C3, C12orf57, SUPT20H, C6, C9, C7, C2, C5
Column: ol5c05132_si_001.pdf-28-S1

Genes (7): POLR3E, CNOT11, CKLF, RPS28, POLR3F, CD82, MIEN1
Column: ol5c05132_si_001.pdf-28-C37

Genes (6): PSMD1, C6, C3, C7, C5, C2
Column: ol5c05132_si_001.pdf-30-S1

Paper: PMC12836350
